Source: Rummagene, which extracts columns of genes from supplementary tables. Genes are given as human symbols even where the study used another organism, and not in the table's order.

Genes (772): HTT, OTUD5, AREL1, IFT140, PI4KA, ELMO1, POLR2L, MYL6B, TSPAN14, NCLN, AP2A1, SHANK3, PAK1IP1, NOP10, MROH1, ZNF592, HMGXB3, TMSB4X, BTN2A1, EXOC3, CUX1, RERE, PHF12, NENF, SEMA6A, PIGO, PLGRKT, TATDN1, CCAR2, ADPGK, AHDC1, MDK, TOM1L2, ABCC1, DNM2, SNRPF, SUMO2, AP3S1, PFDN1, ANKRD52, UBR4, ZC3H4, ARHGAP17, TBL1X, PHYKPL, KDM4B, HCFC1, PPIA, PDXDC1, FOXJ2, CD22, LEMD2, FBRSL1, MAN2B1, CLUH, TAF1C, SNRPB2, GGA1, SLC41A1, CCDC97, SYVN1, GNPTAB, SAFB2, EDC4, COX6B1, HIP1R, BCL7C, ERH, STK40, SGSM2, CALCOCO1, APRT, ETHE1, PIP5K1C, PSMD8, SMPD4, COX6A1, BRPF3, ZDHHC8, PITPNM2, ZNF707, PHF21A, NARF, DGKA, MYO15B, ZER1, MRPS12, AAMDC, SERF2, ZFTRAF1, COXFA4, COG1, CARD16, AP1B1, HNRNPUL1, SLC23A2, PDPK1, MED12, MAN1B1, LENG8, MYL6, SNRPE, BAZ2A, LAMTOR2, EFTUD2, SIDT2, CIAO1, TMEM63A, NDUFS5, NAA40, SNAPC4, AP2S1, POM121, TRIO, SSR4, USP11, THAP1, MGRN1, ZMIZ1, POLE, S100A6, ATP11A, DLGAP4, EIF4G1, SPCS1, SKIC2, NDUFA2, CKLF, REPIN1, SDK2, ARPC3, MYO9B, TUBGCP6, SETD5, MAN2C1, SUCLG1, DCHS1, TTLL3, DAP3, SNRPG, INPPL1, ULK1, CSF2RB, UQCRB, CLEC16A, FAM193B, ABRACL, ZC3H18, FYRD1, TPP1, CACYBP, PILRB, DPH1, WDFY2, INPP5D, DPP9, CC2D1A, FMNL1, CUL9, KDM2B, CETN2, NSA2, ING5, MON1B, ZZEF1, SBF1, GLYR1, COX6C, RPA3, SEC16A, GRAMD1B, NUMB, CLTB, ENG, CBFA2T3, DRAM2, TCF3, UQCRQ, GATAD2A, IP6K1, AIF1, CRELD2, MECP2, BSDC1, PHACTR4, TJAP1, TMEM14B, SP2, VPS39, WDTC1, TOMM22, NELFE, MAP2K7, NDUFA1, CPSF7, ZCRB1, ATP13A1, PRDX6, MRPL33, RFC4, PIEZO1, HNRNPA3, MYL12B, TBCA, MORC2, SRSF7, CNNM3, DAD1, BLOC1S1, MED24, DPM3, TMEM147, TBC1D10B, UVSSA, POLR2A, MARK2, RNF31, MRPL47, POLE4, PPIL2, TTC7A, PIK3CD, NFATC2, SEMA4D, COPS7B, BCL9L, MED16, UBAP2L, DVL3, CES2, COMMD6, ZNF384, ZNF362, SRC, SEC24C, ERICH1, CANT1, STIM1, WWP2, DCTN3, MAGOH, GATAD2B, SERP1, CHCHD2, PLCG1, SUMO1, PARVG, UQCRH, PTTG1, ZNF275, SRRM2, ATG2A, DHX37, POFUT2, CAPN15, RXRB, CPNE2, D2HGDH, ZC3H12D, B2M, PLEKHM1, CUTA, LOXHD1, SLC9A8, GABBR1, RNF40, CKS1B, FBXO41, MDC1, UXT, COX14, NLRP1, VAC14, PDPR, MYH9, OBSCN, TMEM141, NCKAP5L, TRMT10C, ABCD4, L3MBTL1, PIGL, DIP2A, ANAPC16, THOC7, CLSTN3, MAN2B2, RAPGEF1, ATG4B, PFDN5, EP300, DDX51, NISCH, CNDP2, PDE4A, TAF4, MRPS15, LRRN2, EXOC7, EP400, TBC1D17, KDM2A, NPIPB3, SEC61B, HMGN3, ARAP1, HGSNAT, TRPC4AP, MYL12A, NEURL1B, SZT2, DOK3, PRDX5, ITGA5, MAU2, USP22, CHFR, CCDC88C, DOT1L, RAI1, MED29, CLSTN1, SUGP2, FBXO46, MAP1S, ARPC4, PCGF3, IGHMBP2, GPR107, CELF2, PYCARD, KLHDC4, GNG7, NCOR2, MAP3K11, HAUS1, TMEM201, BRD9, KANSL3, ARID1B, SRCAP, GPATCH8, SHC1, HSPG2, MIEN1, DYNLRB1, FUS, PNKP, ADNP, MARK4, ZBTB4, MYO18A, NOL6, NDUFA10, LDB1, ZNF496, UBE4B, CTC1, AP5Z1, ANKLE2, SMARCA4, SNRPD1, USP19, RBM5, RPTOR, ZMIZ2, ANKRD11, RBM19, DDX42, CENPW, ELMO2, ZCCHC14, ZFAND3, STRADA, TMEM214, RANBP3, TRAK1, UNK, COX7A2, CRIM1, BET1L, ESD, TMSB10, SIN3B, COX7B, ANKZF1, UBA7, AUTS2, PCNA, RPF1, GBF1, TM9SF4, NPLOC4, WDR37, PLEKHG2, HCST, TMEM184B, BRK1, KCTD13, PARK7, DMAP1, PRDX4, SMAP2, GTF3C2, NFATC2IP, UPF1, STK32B, NPC2, DENND4B, SMG5, KDM5C, SMIM20, SNRPA, WDR59, PSMB5, RWDD1, EHMT1, OSTC, PPP6R1, COX5A, MADD, PTBP1, PHF8, CHCHD1, ALOX5AP, IFI27L1, SIPA1L3, GOLGA2, MAN2A2, NPIPB4, GMIP, SETD1B, MLLT1, RGS10, GTF2A2, KCTD6, PROSER1, COPRS, JUP, PACS1, GTF3A, KLC4, ENOPH1, TMEM120B, SAFB, ATN1, GCHFR, SBNO2, SLC44A2, PSMC3, MOV10, CSNK1D, ACSS1, PTMA, MBTPS1, HECTD4, COPA, GYS1, GTF3C6, SUPT5H, SUN2, TTYH3, WASF2, PPARD, PIP5K1A, MED15, LAMTOR4, RHOF, IFI27L2, DNAH1, NFRKB, ARID1A, ZNF212, STRN4, ZNF865, MZF1, KDM6B, NAT10, SCMH1, PRKD2, NACC1, PSENEN, GSTO1, TPRKB, NDUFAB1, PBXIP1, CLCN7, MRPL48, ANAPC2, GGA3, ZBTB40, HECTD3, PIGS, AGAP6, MED25, PTPN23, ACO2, NUDT1, FOXK2, PACSIN2, SAMD4B, CAMK2G, SMARCC2, LRCH4, EPS15L1, PPFIA1, LSM1, HDAC7, CLCN6, TECPR1, PAIP1, ZNF32, MYBBP1A, NDUFB9, SPEN, DIAPH1, TBC1D13, MFSD12, SNRPC, KGD4, LRRK1, CIC, ASB13, POLR2K, SNRPD3, GTF3C1, TIMM8B, ZC3H3, PDCD5, IL18BP, PLEKHG4B, NDUFB7, RAVER1, NCSTN, UGCG, TRIM56, CASC3, DCAF8, RUNX1, BCR, PIGG, SETD1A, CREB3L2, MRPS35, ZNF428, PLAGL2, PML, HMGB2, PI4KB, SUPT6H, CCDC167, UNKL, TGOLN2, NUDT2, PFN1, TMEM126A, MLXIP, CTDSP2, ARHGAP1, PGRMC1, POP7, PTPRE, NUMA1, POGZ, GAK, STX16, LST1, COX8A, MAEA, HGS, SLC25A44, PCIF1, NCOA6, GGCT, UFC1, ZNF444, MTCL2, MBD1, ZNF687, HSD17B10, DHX38, KMT2D, CNOT3, MRPL52, SCAF1, NDUFS4, SMG6, EIF3K, RPAP1, NDUFB3, YJEFN3, PRADC1, FGD1, LIMK2, LRR1, SNRNP25, C12orf75, CCNL2, HINT2, PRRC2A, DAGLB, SDHB, MRPL11, OST4, TNPO2, NOTCH1, RANBP1, FCHSD1, RAB7A, NEDD8, C1QBP, CLPTM1, COX7A2L, TXN, MAML1, NDUFB10, POU2AF1, POLR2G, SGSH, EIF4EBP1, TCF25, PELP1, NFIC, TSC2, CBX3, SLC16A5, SPG7, NDOR1, ACIN1, FLII, GMNN, COX7C, TNRC18, MRPL51, EBPL, TMEM256, BRD4, TYK2, NDUFS6, LSM4, AKT2, FZR1, GSTP1, CAMTA2, RP9, CREBBP, TCEAL8, GPX4, RAB11FIP3, EDF1, TRRAP, WDR90, TNS1, STX10, RNF216, NRROS, PCSK7, UBP1, RAB11B, CMIP, RIC8A, GRAMD1A, SAP18, MRPL54, RAN, LY86, AP3D1, AMDHD2, YLPM1, B4GALT7, POLR3E, NDUFB11, PRPF8, FRG1, COX17, MINK1, BRD1, SAP130, REXO1, DIDO1, ABCF3, SREBF2, PAFAH1B3, LONP1, RNF44, NUP214, FAM193A, UBL5, TAF6, SYMPK, PITPNA, SF3A1, MTHFR, PKD1, PLXNA3, PRR12, SIK3, MAD2L2, CUL7, FBXO5, GRIPAP1, PRCC, CD52, COX5B, MZT2B, LSM3, NME1, RABAC1, MKNK2, YTHDF1, BOLA3, MCM3AP, ILF2, TOP3B, PIAS3, DTX1, PGS1, LDHB, GMFG, ZNF76, TADA1, LSM5, C19orf53, RCOR3, STAT5A, SREBF1, ZNF598, WIPF1, PAFAH2, GADD45GIP1, CHERP, BCAS2, CACTIN, SNRNP200, MMADHC, ZSWIM8, HSF1, CABIN1, PHRF1, GIGYF1, MRPL23, TOMM7, FLYWCH1, PEAK1, PXMP2, FGD3, PSME3, TET3, PAK4, MBD6, SNRPD2, NAA38, UBE2Z, EBP, POLR2J, NUTF2, XTBD1, RGMA, ATP2A3, MAPK8IP3, GREB1, MAP3K3, RGP1, SOD1, ATXN2L, PLXND1, DGCR8, GNA12, SNX29, DNAJC11, KHSRP, DBI
Column: 12964_2024_1732_MOESM2_ESM.xlsx-Core_ETV6-RUNX1-Table_S4

Genes (770): NCOA6, COX7C, PIEZO1, POLE, CLSTN1, MZT2B, LSM3, GMFG, PSENEN, UBA7, POLR2K, CHFR, CUL7, GRAMD1B, SLC25A44, GSTO1, TNS1, BET1L, NUMA1, HTT, TCF3, CTDSP2, SNRPB2, FBXO46, SGSM2, COX14, BCR, HNRNPUL1, COPS7B, ZNF76, EXOC7, KDM5C, RFC4, PSME3, SUGP2, NME1, GTF3C1, TMSB4X, RWDD1, ITGA5, MON1B, MCM3AP, ZNF865, GATAD2B, LRRN2, MRPS12, ATXN2L, PDXDC1, PIGO, HCFC1, MED29, HNRNPA3, SBF1, THOC7, C1QBP, ZBTB40, FBRSL1, SUN2, SMARCC2, EHMT1, PIP5K1C, PI4KB, HGSNAT, CLSTN3, REXO1, POLE4, TNRC18, CSNK1D, NUP214, FUS, DPH1, LDB1, HIP1R, SNAPC4, CHCHD1, LAMTOR4, RNF31, MIEN1, MRPL51, ZER1, KCTD13, NSA2, PLCG1, RPF1, SOD1, PLEKHM1, MRPS35, NUDT2, RP9, PRKD2, BRPF3, TBC1D17, ZNF32, SNRNP25, GADD45GIP1, PLXNA3, KANSL3, TGOLN2, CABIN1, STX16, SRSF7, MTCL2, NCLN, DGCR8, POLR3E, ZNF598, PRPF8, DAD1, ZMIZ1, TRRAP, PITPNM2, SLC16A5, NACC1, RBM19, TIMM8B, POLR2L, ZC3H12D, ZNF707, SAFB2, CD22, AP5Z1, PDPR, TTC7A, PAK1IP1, BSDC1, ARAP1, OBSCN, GGA3, CBX3, PLAGL2, PHF21A, FMNL1, GNG7, PTTG1, UQCRH, STRADA, AAMDC, CBFA2T3, HGS, ZNF275, SIDT2, PPFIA1, DCTN3, TPRKB, POFUT2, FGD3, TRMT10C, TBC1D13, CUL9, PRDX5, ARHGAP1, RAB11B, PXMP2, DPP9, TAF4, LAMTOR2, ACO2, TTLL3, STRN4, LSM1, DCAF8, SZT2, NLRP1, CCDC167, NARF, NFRKB, RERE, ZNF362, CACYBP, MYBBP1A, KDM4B, RAN, REPIN1, TMEM141, KDM2B, LSM4, PBXIP1, SLC44A2, ATP13A1, SPEN, FZR1, ASB13, NDUFS5, GPX4, NDUFA2, COX6B1, DENND4B, MAPK8IP3, PACS1, UBP1, FLII, FCHSD1, MGRN1, DCHS1, TMEM184B, CAMTA2, ZNF428, PTPRE, NISCH, PML, CC2D1A, PKD1, C19orf53, USP19, MED24, PNKP, PI4KA, UBE2Z, BAZ2A, NOL6, HSPG2, JUP, PIGL, TMEM63A, ARHGAP17, CES2, TMEM147, MAN2C1, AP2A1, MINK1, PRDX4, CETN2, AP3S1, CELF2, ULK1, ZC3H18, PIK3CD, PPIL2, STK40, ATN1, ZC3H4, TBC1D10B, SSR4, SAP130, COMMD6, DYNLRB1, KDM6B, GTF3C6, FYRD1, ESD, ING5, MRPL11, WDFY2, LSM5, TOP3B, TRIO, AKT2, HECTD3, SIN3B, RIC8A, MKNK2, PITPNA, HMGN3, INPP5D, POLR2J, TMEM214, ARID1A, PSMB5, CENPW, ENG, MYL12B, LOXHD1, NPC2, ABCF3, IFI27L2, DIAPH1, L3MBTL1, DIDO1, NENF, PDE4A, SMG5, FBXO41, TNPO2, MYO18A, COX5B, DPM3, SREBF2, SERP1, SUMO1, SCAF1, TOM1L2, SUPT5H, MYL6, CNOT3, UBE4B, IP6K1, MBD6, CLTB, MARK4, SUCLG1, SRCAP, PHRF1, EBPL, ZBTB4, CAMK2G, RCOR3, NDUFB9, MAML1, SPCS1, PAFAH2, XTBD1, ZNF687, POM121, PSMC3, SNRPC, TET3, KGD4, GCHFR, CHERP, ZC3H3, BTN2A1, PPARD, POU2AF1, AP1B1, CLEC16A, TPP1, SNRPD3, TMEM120B, MED25, PCIF1, SUMO2, SMIM20, SLC9A8, PIAS3, DVL3, PGRMC1, SMARCA4, PLEKHG4B, UBAP2L, DHX37, COX7A2L, PARK7, ERICH1, ANAPC16, MLXIP, ELMO2, KHSRP, EXOC3, SNRPE, APRT, PTMA, AP3D1, ANAPC2, NCSTN, NOTCH1, NPLOC4, TADA1, GATAD2A, PDCD5, COX5A, GMIP, ENOPH1, SHANK3, GOLGA2, SHC1, ARPC4, NDUFB7, PIP5K1A, SNRPD2, S100A6, EIF3K, MAEA, FAM193B, BCAS2, EPS15L1, CRIM1, OST4, CTC1, ZNF444, MARK2, MRPL33, UQCRB, NRROS, SAMD4B, MED12, MDC1, YTHDF1, NPIPB3, GYS1, GPR107, CNNM3, GNA12, PRRC2A, SRC, SMG6, NEDD8, PROSER1, LEMD2, UNK, NDUFS6, AIF1, KLC4, SMPD4, MDK, PAFAH1B3, NEURL1B, DDX42, TAF6, MRPL23, RAI1, NPIPB4, CLUH, IFT140, FLYWCH1, NDUFB10, ZMIZ2, KDM2A, CHCHD2, CALCOCO1, CANT1, ILF2, ZCRB1, PHF8, ZSWIM8, CUX1, NUMB, ABCD4, PFN1, NDUFS4, MBTPS1, AUTS2, HINT2, SLC41A1, SNRNP200, SERF2, RAVER1, SNRPA, PARVG, USP22, WDTC1, WDR37, TRAK1, SETD1A, RGMA, AMDHD2, SNRPG, GABBR1, NDOR1, SMAP2, MRPL47, UNKL, ACIN1, BRD4, PLXND1, ZZEF1, RGP1, CMIP, TM9SF4, RANBP3, TMEM126A, DAP3, VPS39, WDR59, COX8A, WWP2, ANKLE2, MAN1B1, GTF3A, CCNL2, COX6A1, C12orf75, MAP3K11, RNF44, MYL12A, NAT10, INPPL1, PTPN23, ARPC3, ANKRD11, SYVN1, PLGRKT, MFSD12, MAP1S, PRDX6, D2HGDH, ZNF592, AHDC1, SRRM2, BRD9, BCL7C, TMEM14B, CACTIN, MZF1, NDUFB3, DGKA, CREBBP, NCKAP5L, RPTOR, MRPL48, TOMM22, MYH9, HECTD4, SDK2, COPA, PCGF3, NAA38, BRD1, POGZ, LRRK1, CIAO1, ABCC1, MROH1, OSTC, UPF1, CPSF7, MAP2K7, COPRS, SBNO2, BLOC1S1, EIF4G1, SP2, HSF1, DRAM2, HMGXB3, RANBP1, MED15, COX6C, GGCT, RAB7A, DNAH1, SEC61B, PPP6R1, TUBGCP6, ALOX5AP, DNAJC11, COX7B, THAP1, LONP1, LIMK2, DDX51, OTUD5, ATP2A3, PRR12, DIP2A, DAGLB, ADPGK, TMSB10, CCDC88C, FRG1, GGA1, PIGS, TCF25, KMT2D, AGAP6, PHACTR4, ZNF212, RNF216, RPA3, COX7A2, MYO15B, GRAMD1A, TTYH3, COX17, LST1, CASC3, SPG7, PFDN1, TRPC4AP, PRCC, CREB3L2, WDR90, RABAC1, DLGAP4, RAB11FIP3, SF3A1, ZNF384, CCDC97, SIK3, TBCA, PEAK1, CSF2RB, PELP1, MRPS15, SNRPF, NAA40, SEC24C, ETHE1, WASF2, MRPL52, GAK, NFATC2, TBL1X, SREBF1, NDUFB11, ZFAND3, ZDHHC8, NOP10, MAN2A2, POP7, CRELD2, VAC14, NFATC2IP, DMAP1, FAM193A, FOXK2, UBL5, SNX29, GIGYF1, STAT5A, USP11, CKLF, TYK2, TCEAL8, EFTUD2, PFDN5, MYL6B, LY86, UGCG, ATG4B, UQCRQ, TECPR1, UFC1, MAP3K3, IL18BP, GPATCH8, SEMA6A, LRCH4, DOK3, SAFB, TXN, NCOR2, NUTF2, MMADHC, PLEKHG2, SNRPD1, NDUFA10, CKS1B, ACSS1, CPNE2, MAN2B2, EDC4, PTBP1, PRADC1, KLHDC4, CAPN15, KCTD6, EDF1, YLPM1, NDUFAB1, PYCARD, SGSH, FOXJ2, COG1, DOT1L, TRIM56, POLR2G, RHOF, MAN2B1, SDHB, DTX1, PAIP1, HSD17B10, CUTA, PHYKPL, PPIA, ELMO1, SAP18, BRK1, B4GALT7, EP400, ANKRD52, MADD, NUDT1, GMNN, PACSIN2, STX10, TSC2, MORC2, PGS1, GBF1, SUPT6H, NDUFA1, NELFE, CLCN6, LRR1, HDAC7, SEC16A, RAPGEF1, CNDP2, MECP2, TSPAN14, ARID1B, EIF4EBP1, SETD5, SCMH1, BCL9L, RXRB, EBP, FBXO5, MAGOH, CD52, MYO9B, PSMD8, ABRACL, MLLT1, RGS10, GREB1, YJEFN3, TATDN1, PDPK1, PCSK7, GLYR1, CARD16, TOMM7, GNPTAB, PIGG, UVSSA, MED16, UXT, CLCN7, LENG8, GTF3C2, HMGB2, ERH, B2M, SEMA4D, HAUS1, AP2S1, CIC, IGHMBP2, GRIPAP1, COXFA4, ATG2A, TMEM201, SLC23A2, GSTP1, PCNA, ZNF496, TMEM256, ZCCHC14, MRPL54, GTF2A2, WIPF1, SETD1B, MAU2, MTHFR, MAD2L2, UBR4, DHX38, ANKZF1, FGD1, DBI, LDHB, EP300, TJAP1, CCAR2, MBD1, STIM1, RBM5, IFI27L1, MOV10, SIPA1L3, DNM2, PHF12, ADNP, ATP11A, NFIC, AREL1, PAK4, STK32B, RNF40, RPAP1, POLR2A, TAF1C, HCST, CLPTM1, BOLA3, RUNX1, PILRB, SYMPK
Column: 12964_2024_1732_MOESM2_ESM.xlsx-Core_ETV6-RUNX1-Unnamed_2

Genes (69): HSF1, PLAGL2, RUNX1, POU2AF1, KDM2B, SAFB, SCMH1, CUX1, MLXIP, KDM2A, SNAPC4, MBD1, FOXJ2, CAMTA2, REPIN1, GATAD2A, BAZ2A, TET3, CREB3L2, MZF1, THAP1, ZNF496, ZNF428, AHDC1, SGSM2, STAT5A, ZNF212, CIC, ZNF32, ZNF865, NFATC2, FLYWCH1, SAFB2, HMGN3, ZBTB40, ZNF444, ZBTB4, ZNF707, ZNF687, SP2, MECP2, ZNF598, ZNF275, ADNP, L3MBTL1, FOXK2, GTF3A, CC2D1A, ZNF76, PHF21A, TCF3, SPEN, RXRB, SREBF2, ZNF362, GATAD2B, SRCAP, MBD6, ZNF592, SREBF1, NFIC, ANKZF1, INPP5D, DOT1L, UBP1, ZNF384, GLYR1, PPARD, PRR12
Column: 12964_2024_1732_MOESM2_ESM.xlsx-TF_ETV6-RUNX1-Table_S5

Genes (46): NCLN, ABCC1, HGSNAT, PIGS, TMEM63A, CLPTM1, BTN2A1, PLXNA3, NOTCH1, CRELD2, PFN1, CLCN6, CNNM3, PTBP1, SIDT2, STIM1, MAN2A2, INPP5D, ITGA5, TSPAN14, MYH9, DCHS1, SLC44A2, NCSTN, MAN2B2, CD22, MAN2B1, SNRPD2, PIGG, GPR107, PBXIP1, TPP1, SLC23A2, PLXND1, MYL6B, HSPG2, CSF2RB, CANT1, POFUT2, SEMA4D, SDK2, TTYH3, GNPTAB, ENG, LEMD2, CRIM1
Column: 12964_2024_1732_MOESM2_ESM.xlsx-Cell_surface_ETV6-RUNX1-Table_S6

Genes (413): NLRP1, GPX4, SEMA6A, MAN2C1, COX6A1, MCM3AP, ZSWIM8, AGAP6, MECP2, SERF2, ZFTRAF1, POFUT2, NAA40, SYMPK, CNOT3, PACSIN2, DCAF8, SNRNP200, AHDC1, MDC1, CAMK2G, CPSF7, NDUFS5, ARID1A, KANSL3, RNF44, MAN1B1, TECPR1, ANKRD52, PRDX5, MMADHC, HECTD3, NCOR2, SPEN, MAGOH, NPIPB3, ACSS1, VPS39, TCEAL8, TJAP1, PRRC2A, CLSTN1, SIDT2, WASF2, PAIP1, ZNF275, UBR4, NAT10, KCTD13, HGSNAT, GNPTAB, ZBTB40, ZNF444, AP5Z1, CLTB, CCDC88C, LRCH4, TAF6, TAF1C, SRCAP, CIC, NDUFA10, PFDN1, FBRSL1, TOM1L2, BRD4, MAN2A2, MINK1, SGSM2, CCNL2, PIP5K1A, TYK2, ENG, DPP9, PFDN5, TGOLN2, DVL3, PPP6R1, MFSD12, EDF1, ANAPC2, EBP, NPIPB4, PCGF3, SMARCC2, NOP10, MZF1, ATN1, NDOR1, ARID1B, DIAPH1, TBC1D10B, TOP3B, KMT2D, PELP1, TUBGCP6, SNX29, COX7A2, CCDC97, TMEM214, GAK, COMMD6, MYL6, SNRPB2, MAP3K11, SAP18, GMIP, BCAS2, HTT, RNF31, POLR2J, CBFA2T3, GBF1, TBC1D13, ATP13A1, MAEA, ING5, DBI, UQCRQ, FUS, RAB11B, MRPL33, KDM4B, PHF21A, TTYH3, PLXND1, RPAP1, C19orf53, SNRPG, LENG8, MBD1, SLC16A5, UVSSA, TTLL3, RPF1, LDB1, SSR4, NFATC2IP, MAU2, DNAH1, GATAD2B, LSM3, TRPC4AP, COX5B, MED16, EPS15L1, GTF3C2, MZT2B, SRRM2, NDUFA1, SETD1B, SEC24C, ZER1, NSA2, DPH1, SNAPC4, COPS7B, ATP11A, SETD5, FMNL1, NDUFAB1, MRPL11, DMAP1, ANKLE2, CLCN6, TOMM7, CTC1, NFRKB, SPG7, RAB11FIP3, MED25, TNRC18, UNK, SMIM20, ARHGAP17, NDUFB9, RERE, MARK2, SP2, ERICH1, CELF2, FGD3, GGA3, PHYKPL, RAVER1, UBE4B, PHF12, RWDD1, CMIP, APRT, ZC3H3, SUMO1, SYVN1, NOTCH1, STAT5A, POP7, UBA7, EIF3K, POLR2K, PIGL, DENND4B, PILRB, PSMD8, PI4KB, PI4KA, MAN2B2, FAM193B, CAMTA2, ZNF592, NAA38, BET1L, PIK3CD, PARVG, LEMD2, GRIPAP1, TRAK1, MON1B, MED24, CUL7, TBC1D17, UNKL, SKIC2, ZNF384, CUL9, DOK3, TMEM184B, GADD45GIP1, MGRN1, PROSER1, COX7C, BRD9, PTMA, TCF25, KLC4, BCL9L, ZNF76, IL18BP, ATXN2L, MLXIP, GRAMD1A, SOD1, SDHB, ARHGAP1, PIAS3, DIP2A, COG1, COX8A, ADPGK, MRPL54, AKT2, NRROS, NDUFB7, SIK3, SAMD4B, SLC23A2, NELFE, CETN2, AP3D1, COX17, RNF40, GCHFR, RCOR3, D2HGDH, SUMO2, SMG5, EP400, CABIN1, MRPS15, TRIM56, SBF1, UBP1, ZMIZ1, FYRD1, TRRAP, ATP2A3, MOV10, PTBP1, FLII, SUGP2, TMEM14B, NUMA1, ZMIZ2, MBD6, ATG4B, PPIL2, EXOC7, MADD, NDUFB11, AIF1, BTN2A1, POGZ, NFATC2, HNRNPA3, GPR107, PTPN23, HGS, SEC61B, BCL7C, DGKA, MYO15B, GYS1, COXFA4, NDUFS6, FRG1, HDAC7, COX7B, ARAP1, KLHDC4, NCOA6, AP2S1, PIGO, ZDHHC8, ZNF496, ABCD4, SIN3B, DLGAP4, PGS1, SCAF1, MLLT1, UFC1, GIGYF1, IFI27L2, DNM2, MRPL47, L3MBTL1, USP19, MYO9B, NUTF2, CLSTN3, SIPA1L3, STX16, PCSK7, RAI1, UQCRH, STIM1, XTBD1, MAPK8IP3, FLYWCH1, SUN2, FBXO41, TRMT10C, NCSTN, SNRPC, DNAJC11, WDTC1, ZZEF1, GGA1, WDR59, INPPL1, TPP1, WDR90, MRPS35, ZNF598, SHANK3, CNDP2, CRELD2, DIDO1, ELMO1, HSF1, ZC3H4, PIEZO1, DPM3, RBM5, RXRB, SNRPF, WDFY2, VAC14, TTC7A, UQCRB, TNPO2, STRADA, SLC9A8, NUMB, NENF, CC2D1A, PCIF1, TOMM22, EHMT1, NDUFB10, ILF2, ZNF707, UXT, DDX42, PNKP, ANKZF1, CAPN15, AP2A1, COX6C, STK40, CIAO1, GOLGA2, CLEC16A, CHERP, TMEM63A, POLE, TM9SF4, INPP5D, DGCR8, CALCOCO1, EXOC3, NCLN, TSC2, REPIN1, CLCN7, PACS1, HECTD4, PML, ABCC1, BOLA3, SEMA4D, DOT1L, SZT2, PIGG
Column: 12964_2024_1732_MOESM2_ESM.xlsx-Core_merge-Table_S7

Genes (411): EDF1, DPH1, MLLT1, EXOC7, MZF1, TMEM63A, TGOLN2, SUGP2, SZT2, MAN2A2, ZC3H4, NDUFS6, PTPN23, AKT2, RAB11B, PI4KB, SEC61B, SIN3B, VAC14, TOMM7, COX5B, MBD1, CAMK2G, FGD3, AP2A1, COX6A1, ZDHHC8, UVSSA, SNRPF, ING5, TRPC4AP, KCTD13, GPX4, TM9SF4, SNRPB2, GAK, SYMPK, POLE, MARK2, TTYH3, DENND4B, PTMA, CHERP, RNF31, FRG1, MAN1B1, RXRB, USP19, PPIL2, PCGF3, LEMD2, VPS39, HSF1, NUMA1, TRAK1, FAM193B, RPAP1, EIF3K, COX7C, MYO9B, WDTC1, ZMIZ2, MED16, PIP5K1A, PARVG, MRPS15, SNX29, GGA1, FLYWCH1, CMIP, GCHFR, MOV10, GBF1, PCSK7, CLSTN1, ERICH1, NFATC2IP, LDB1, SERF2, COX8A, NAT10, NLRP1, TOMM22, MED24, UFC1, MAPK8IP3, MAEA, TRRAP, CRELD2, DCAF8, FBXO41, MADD, GNPTAB, PRDX5, BRD4, DIP2A, COX17, HGSNAT, DNAH1, CLEC16A, PI4KA, UNKL, MAP3K11, WDR90, DLGAP4, MFSD12, SMARCC2, ELMO1, NDUFS5, MAGOH, ARAP1, UNK, ZER1, FUS, IFI27L2, BET1L, UBP1, NDUFB7, CAMTA2, MRPS35, XTBD1, HTT, TJAP1, WDFY2, NDUFB10, TTLL3, SEC24C, PIEZO1, RCOR3, INPPL1, GIGYF1, EXOC3, MRPL11, MAU2, ZNF76, ZNF496, PIK3CD, SEMA4D, L3MBTL1, TCF25, TPP1, KANSL3, DNM2, COX7A2, MINK1, ABCD4, TMEM214, KLHDC4, PACS1, GYS1, IL18BP, MAN2B2, SP2, UBE4B, PELP1, GMIP, TOP3B, ATP11A, UQCRH, CAPN15, SNRPC, PIAS3, PAIP1, ZBTB40, GOLGA2, TBC1D13, DGCR8, HECTD4, CCNL2, SMG5, TAF1C, CNOT3, NUMB, MON1B, SCAF1, NDUFA1, ATN1, GGA3, TAF6, CABIN1, STK40, NOTCH1, MYO15B, MBD6, RERE, AGAP6, SIDT2, PHYKPL, GATAD2B, TMEM184B, ACSS1, NCOR2, TTC7A, PILRB, NCSTN, ATP13A1, PIGO, TECPR1, BCL9L, CIAO1, ZNF707, SUN2, PCIF1, MECP2, MRPL33, RWDD1, NPIPB4, SBF1, SPG7, STX16, NFATC2, AIF1, NDOR1, MRPL47, ZSWIM8, ZNF275, BCAS2, HDAC7, CETN2, PHF21A, GPR107, RAB11FIP3, SETD5, NDUFAB1, CIC, GADD45GIP1, NSA2, ATP2A3, EBP, UQCRB, MDC1, GRIPAP1, FLII, POLR2J, NRROS, NELFE, NDUFB9, PIGL, SMIM20, TSC2, CLCN7, AP5Z1, NDUFA10, DDX42, AHDC1, CELF2, SUMO1, CALCOCO1, BTN2A1, COG1, SEMA6A, ADPGK, PSMD8, NUTF2, MCM3AP, WDR59, PTBP1, CUL9, NAA38, TYK2, ARHGAP17, ZNF444, PHF12, TNRC18, RNF44, DGKA, TOM1L2, SAMD4B, ARID1A, FMNL1, INPP5D, RNF40, ABCC1, KLC4, POP7, SAP18, STRADA, RBM5, SOD1, DMAP1, UQCRQ, ANKRD52, COXFA4, ZZEF1, UBR4, KDM4B, BRD9, TBC1D10B, MAN2C1, ZC3H3, ANKZF1, PFDN5, SUMO2, HGS, SIK3, COPS7B, RPF1, LRCH4, SIPA1L3, DPP9, WASF2, ARHGAP1, CLTB, CLSTN3, DIDO1, EPS15L1, CCDC88C, SNRNP200, TBC1D17, ZNF598, CC2D1A, TRMT10C, DOK3, SNRPG, ZNF384, SLC23A2, LENG8, PROSER1, SHANK3, UBA7, SPEN, ENG, GRAMD1A, ZMIZ1, COX6C, NDUFB11, NENF, ATG4B, DIAPH1, TRIM56, ANKLE2, DNAJC11, DBI, SRCAP, CPSF7, MMADHC, CLCN6, DOT1L, PLXND1, NCLN, DPM3, PNKP, BOLA3, NCOA6, SLC16A5, C19orf53, SNAPC4, ANAPC2, MYL6, STIM1, DVL3, CTC1, TUBGCP6, SSR4, EHMT1, PACSIN2, POFUT2, REPIN1, PGS1, KMT2D, NAA40, HNRNPA3, POGZ, LSM3, SGSM2, SETD1B, APRT, SYVN1, CNDP2, EP400, HECTD3, NFRKB, PRRC2A, SDHB, MGRN1, ARID1B, RAVER1, ILF2, ATXN2L, STAT5A, PIGG, BCL7C, FYRD1, GTF3C2, RAI1, SRRM2, TCEAL8, ZNF592, SLC9A8, UXT, NOP10, CCDC97, MRPL54, TMEM14B, POLR2K, AP3D1, COX7B, PFDN1, MED25, CUL7, FBRSL1, TNPO2, MZT2B, AP2S1, PML, NPIPB3, D2HGDH, COMMD6, CBFA2T3, PPP6R1, MLXIP
Column: 12964_2024_1732_MOESM2_ESM.xlsx-Role_merge-Table_S8

Genes (35): MBD6, CAMTA2, DOT1L, MZF1, CIC, MECP2, MBD1, SRCAP, ZNF384, SPEN, REPIN1, GATAD2B, ZNF444, NFATC2, SP2, AHDC1, FLYWCH1, PHF21A, STAT5A, RXRB, UBP1, ZNF76, HSF1, ZNF598, ZNF707, CC2D1A, SNAPC4, ANKZF1, L3MBTL1, ZNF275, SGSM2, ZNF496, MLXIP, ZNF592, ZBTB40
Column: 12964_2024_1732_MOESM2_ESM.xlsx-TF_merge-Table_S9

Genes (25): LEMD2, CLCN6, TPP1, TTYH3, BTN2A1, NOTCH1, PTBP1, ENG, PLXND1, POFUT2, SLC23A2, NCSTN, MAN2B2, NCLN, ABCC1, PIGG, HGSNAT, MAN2A2, CRELD2, TMEM63A, GPR107, STIM1, GNPTAB, SEMA4D, SIDT2
Column: 12964_2024_1732_MOESM2_ESM.xlsx-Cell_surface_merge-Table_S10

Genes (81): RNF220, PCID2, ARPC2, PNMA1, ZSCAN30, TTC7A, WDFY2, PIGF, HNRNPA3, SNRNP200, TES, KPTN, PHC2, B4GALT6, ACTG1, TMEM184B, HDGF, AK3, MAN2B1, ZMYM6, RECQL5, YKT6, TNPO2, TFDP1, LPCAT4, ARHGEF17, ZDHHC21, ID1, SOX12, DPH1, UNC13D, ZBTB26, ORAI2, KHSRP, CCAR2, PITPNM1, MAML1, DDX17, TRPC4AP, PCIF1, MAP2K3, MED29, MTHFSD, HINFP, CREBZF, ZSWIM8, GRHPR, TTYH3, GSE1, LSM14B, TRMT13, PSMG4, MAP2K7, MAVS, DGKZ, INPP5D, RXRB, S100PBP, LENG8, POU4F1, CAMK2G, RXRA, CRHBP, AP3D1, UQCC1, TFEC, ATP11A, MAU2, GTF3C2, CSNK1G2, SUOX, ITPK1, IRAK1, NDUFA10, LUC7L3, SLC2A4RG, ARL8A, PRPF38B, STAT5A, S100Z, AHCYL2
Column: 12964_2024_1732_MOESM2_ESM.xlsx-Gene_cluster_Ikaros-INPP5D-Table_S11

Genes (1091): LIMK1, STUB1, AP2B1, DCAF15, PRPF19, PFKL, ACAP3, NUBP2, EHMT1, TRIM56, POLRMT, CCDC34, DNASE1, MYO15B, IRF3, TRAPPC12, TNFRSF14, PIP5K1C, PAQR4, ZFYVE21, ATIC, FADS3, ARFGAP3, RCSD1, ARID1A, MLLT1, UBL4A, HOOK2, C21orf58, DDX11, MMS19, TNPO2, VPS51, TMEM80, CUL7, CIRSR, CLASRP, CORO6, ZC3H4, PSMD2, MED13, EMC7, DCAF11, HMG20B, MCM3AP, TRAP1, CLK2, EIF3F, IDH2, ARF4, HNRNPA2B1, EML3, GLYR1, FBXW5, SLIRP, TMED7, SF3B5, MTDH, STMN3, POLDIP2, SNRNP70, DNPEP, TRAF2, SPG7, DNAJC1, UPF3A, ZFYVE19, MYO9B, KCTD7, ENO3, PIGO, MEN1, SYNGAP1, DVL1, UCK1, CDAN1, ATG4B, ATP6V1H, CERS2, TSC22D4, FUS, TBC1D17, GCLC, PFDN4, SIPA1, VILL, AEBP1, TSC2, MBD1, SAMD1, AIDA, STK25, SARNP, NDUFB4, ZNF791, ARL6IP6, TNK2, ITGAV, RAVER1, EP400, NPHP4, PIGG, TRMU, SMARCD1, DDX23, KLHL22, UQCRQ, NCAPG2, COPS7B, RGP1, ANKRD28, RNF31, DUS1L, EHBP1L1, CAMK2G, CCT6A, ATF7, DNM2, ENY2, SAE1, CUL4A, ATF6, UBE2I, TOM1L2, CPEB4, CLDN15, CLEC2D, WDR81, NUP35, PTBP1, ASPSCR1, METTL17, ZNF598, ZXDA, TXNL1, PRRC2A, DNMT1, NAA40, SUMO1, RNF187, SGSM3, CAPN1, RPS27A, TCF3, INTS1, MED24, MSH5, PBX2, AP3D1, DCTN1, LRRC14, EML2, TXN, YBEY, TSPAN17, PI4KA, PLXNB2, SLC25A42, CAMTA2, NCOR2, CSNK1G2, ARHGAP33, MAN2B1, PACS2, GTF2B, MAPK3, CCPG1, ZAP70, CLCN7, CHFR, LTB4R, DPP3, E2F4, TUBGCP6, AIMP2, DNAH1, OST4, UBQLN4, DUSP22, FLYWCH1, MBTPS1, PCBP1, ACSS1, PFDN5, INCENP, PSMG2, DVL3, TANGO2, TANK, DDX56, ZBTB40, TMEM259, ROMO1, THAP11, NFATC2IP, TYMS, CCDC88B, RASAL3, EME2, SUN2, EXOC3, COLGALT1, TOR4A, EAPP, CNOT3, LRWD1, PAFAH1B2, SMG5, GABBR1, WDTC1, RCC1, DENND4B, ELMOD3, RECQL4, CMTM1, PSMA1, TIA1, ZSWIM8, OSBPL7, ZNF862, RALA, ACTR3, MSL1, DPH2, IFFO1, NEK9, NBEAL2, ARHGAP10, CHMP1A, RBCK1, BRPF3, ANKRD52, DNAJC9, DDX54, IRAK1, NEURL4, C2CD5, SNAPC4, INPPL1, MXI1, CNOT6L, CBX7, SBF1, ZNF512B, DRAM1, SLC25A22, CMTR1, MED22, UCKL1, PITPNM1, UTP23, BAG4, PEX39, CASP4, CD22, FBXL19, ZWINT, GTPBP2, CACNB3, COX14, NCLN, RCCD1, SEC61B, GTF2A2, PPP2R5D, ATP6V1A, TMEM126A, CLEC2B, PDK3, CIZ1, HNRNPA3, NSUN5, RPA1, PLXNA3, CARS2, IFT27, LZTS2, PLD1, CCDC57, PKN1, CLUH, CDK2, HDAC7, RAB5B, CEP104, FADS2, KIF18B, USP38, TRIM4, PPP2R3B, FAU, ABCB8, UBE3B, STK11, FLII, COQ9, FOXRED1, CD2AP, DNAJC3, ITFG2, C1orf54, STK36, FAM219A, ZRANB2, RNF7, DGCR2, PIGQ, RABL2B, COPS6, GGA1, AXIN1, TAF1D, PIAS3, ZDHHC13, MTOR, TCF25, MFGE8, PHYKPL, LIG1, ALDH16A1, CABIN1, EPHB4, NDOR1, DBNL, GCDH, SLC27A3, FBXO9, ENG, HIP1R, LTBP3, PSMB1, DMPK, CAMK1D, MAN2A2, MAPK9, SMARCC2, FLOT2, PDCD6, EHMT2, MAP4K2, STX16, OPN3, SCAP, GPS1, ZER1, CYB561A3, GALNT3, MGAT4B, IKBKB, PKD1, TOR3A, NSMCE4A, ZNF384, CTC1, MICAL1, CCDC92, COX7A2, AGPAT3, COASY, WRAP73, LDLRAP1, DAZAP1, EIF2A, LPCAT4, SEMA6C, NACA, NUDT22, MS4A1, ESRRA, GRIPAP1, CRTC3, ARHGEF17, ZNF121, KLHL36, PYGO2, NSUN2, LARP1, CCNL2, L3MBTL2, CIAO1, PPP1R3B, NCSTN, RAB1A, VCPIP1, USP5, TMEM33, TUBGCP2, DGKQ, PPIL2, ILK, GATAD1, TROAP, ADCY6, COX6A1, STAG2, COX5B, AKAP8L, UBTF, VAPA, CERS4, TAB1, UBAP1L, GIGYF1, TBC1D13, SSR4, ARHGEF1, DPP9, EBPL, MTCL2, SH3GLB2, BRD8, NDUFC1, RASSF7, PYCR2, KIF1B, PTPN23, TMUB2, STAT6, SLC25A29, ARFGAP1, LMNB2, BTN2A1, GTF3C5, RAB5A, TM4SF1, VAC14, TRIM8, TAF13, MAGT1, MUS81, TEX261, SH3BP5L, PIEZO1, PTPRA, WDR19, VAV2, PRKCSH, NUP85, ZNF281, ITGB7, COX6C, RPS6KA1, DHX34, MICALL1, TARBP2, RNF113A, NOC2L, HECTD3, CCDC69, PLEKHJ1, POLR2E, TIMELESS, SH3RF1, POLG, MAP2K7, PNPLA6, POLB, TTLL3, GORASP1, ZNF76, DHX16, DALRD3, PLCB2, PLA2G6, GRAMD4, PCK2, ZNF444, GPC2, IPO13, GSAP, LDB1, PDHA1, SLC35E2B, CC2D1A, NCAPD2, RAD9A, SLC2A4RG, LRRC45, FLI1, MRPS5, RING1, PCED1A, INPP5E, TRIM41, TSLIG3C, OSBPL3, PHC1, MAN1B1, FBRSL1, PTGES2, AK5, FGD2, XPA, SNAP29, ARFGEF1, DDX51, NELFCD, SLC17A9, SLC4A2, ATF2, ELOVL1, SLC39A8, CPSF1, DNAJC11, PRMT5, DPH1, RXRB, MBD6, MAML1, TSEN54, SYTL1, ERAL1, NDUFS5, CNTROB, PLAUR, UNC13D, MTSS1, RMDN3, APBA3, EPHX1, RPUSD1, HIGD2A, RGS14, ZNF169, SLC7A6, RHBDF2, PARP1, IGSF8, IRF2BP1, CD99L2, ATP1A1, MZF1, TCF19, CCM2, CNPY4, PSMD12, NDEL1, NADK, DHPS, TJAP1, PLCG2, MON1B, BRD3, CACTIN, GUSB, DVL2, TBC1D10C, TAF6, SUN1, GIT1, PHKA2, AHDC1, EIF4E, ZDHHC8, VKORC1L1, PIK3CD, PCIF1, CUL9, FAM193B, FANCA, DDX41, FANCE, NAT10, LLGL1, ANAPC10, AKT1, DCTN6, ZMYM3, GFPT1, TUBGCP3, MDC1, RSL24D1, CD72, ZMYND19, SGSM2, TMEM175, PIN1, RHOT2, RBM10, HDAC3, PARP8, HNRNPUL2, PREB, PHF19, ABTB1, CREBZF, NCOA6, LLGL2, TECPR1, PPP1CB, WDR4, TFCP2, PAXIP1, ABHD17A, UXT, BTBD2, ACSL3, HELB, GBA2, EIF3B, ATP13A2, PABPC1L, C1orf174, KCTD15, RNF149, WASF2, SFI1, RANBP2, CARD16, SYK, TPT1, PANK4, DMAP1, RNF181, MAN2B2, RNF26, IFI27L2, STX2, METTL3, MOGS, SLC26A6, CPOX, ANGEL1, PSD4, ARMCX1, TIMM9, MCM7, PATZ1, MVD, SCRIB, SREBF2, GNG7, CROCC, LMNB1, ZC3H3, CDC16, MTMR4, TELO2, PRKRIP1, EID3, FBXL14, DHX30, TMC6, SAP18, BNIP2, APBB3, UBA7, CHIC2, ULK3, TAF1C, SMU1, APOL6, DMWD, ANKZF1, WBP1L, MUTYH, PLOD3, NDUFA10, FANCI, NUP210, MAP3K6, RXRA, GTPBP3, MINK1, HIF1AN, MMADHC, OSGEP, ANAPC2, ITPR3, FNIP1, TRAF3IP3, ACAA1, MTHFSD, AAMP, PTS, ANKFY1, FBXO41, FAM111A, VAMP1, RAB11FIP3, PPP1R12C, GDI1, ERGIC1, GAK, SAMSN1, TAP2, ATP6AP1, MTFR1L, SRRT, DGCR8, STARD3, SLC37A4, GYS1, PPP6R2, ADCY7, DDX46, BROX, TRAF7, ISCU, STIM1, RNF40, ABCA7, COX7B, EXOC7, TRIM28, ZC3H7B, CC2D1B, C1orf159, SP2, SCAF1, SRCAP, CAPRIN2, MED16, MLX, KMT2D, MAVS, JMJD8, ALAD, SEPHS1, SEMA4B, CARD11, NUP62, ZNF664, SLC41A3, FASTKD4, LILRB2, TOP3B, LIN7C, CBFA2T3, BRD9, TBC1D10B, INF2, RNF123, POLM, MAEA, KDM6A, USP20, PSMD3, KLHDC10, WDR74, CYTH2, SLC39A13, SLFN13, ARRDC1, MAU2, SLC25A32, NISCH, LZTR1, DUSP7, PDPK1, TFDP1, FASTK, CSK, UBP1, DIP2A, AP5Z1, SCAMP4, GNB1, ACO2, KIFC2, RNF44, BRICD5, BLOC1S2, RANBP10, EIF2B1, TTC13, NANS, SIDT2, MTG2, MAST2, POLD2, RAB1B, KCTD13, PKMYT1, DPY19L3, OGDH, CCHCR1, MAP4K1, CWC15, MAN2C1, UBAC1, TMC8, CDCA8, BACH1, GGA3, TCIRG1, ATP13A1, NUMA1, CDK5RAP3, HDAC1, RANGAP1, ZNF646, DGAT1, BCL9L, RIC8A, ACD, MYO1G, AKT2, YTHDF3, SLC35A4, LPCAT1, MARK2, SHKBP1, POLD1, RABGGTA, PPOX, FBXO46, CTDSP1, BAHD1, CPSF7, EIF2B5, COX6B1, FAM171B, RER1, HIRIP3, CDCA3, TRMT2A, IFRD2, SDF4, EMC4, LPAR5, TOR1AIP1, SAMD4B, FANCG, SUGP2, REPIN1, POLA2, TTYH3, GHDC, CPNE2, PI4KB, XTBD1, SEC31B, WDR77, MAZ, POMGNT1, SH2D3C, ZNF514, TSSK4, COX7C, SH2B1, IPO9, QPRT, HGS, DNAJA3, ESPL1, SS18L1, EZH2, XRCC3, PIAS1, TOR1AIP2, MCRS1, HPS1, PAN2, SAXO6, NDUFS4, JMJD6, KIAA2013, TONSL, FBXL6, CAMSAP1, GMFG, TMEM258, LAMTOR3, CPSF4, USP19, PHF2, JADE2, FERMT3, RABEP2, NDUFV1, TP53I13, QSOX2, UNC45A, ARMC6, TTC24, BRAT1, AP2A1, IFITM3, DBF4B, YKT6, EFHC1, SLC44A2, TMEM129, SUCLG2, SLC25A40, AP2A2, NPC2, PRMT2, LENG8, TRIM44, RHOF, SSRP1, SLC38A10, FOXM1, NCOA5, PTRHD1, USP21, B4GALT2, CLIP2, VPS39, UBE2D3, TBC1D22A, PTOV1, SDR39U1, HAUS5, GRAMD1A, SLC2A11, RPAP1, PLD2, WDR5, ZNF276, L3HYPDH, LMF2, ENTPD6, AGAP6, AZIN1, SIN3B, SIRT7, ARAP1, ANKMY1, SNX1, SYMPK, CAPN10, NSMCE2, ATP8B2, CHTF18, ACTN4, ATG16L2, C19orf53, WDR18, U2AF2, VARS2, FNDC3B, PELP1, TTLL12, PLXNB1, ATAD3B, NAPG, KRI1, TTC7A, SLC12A9, ETHE1, CNPPD1, CDIPT, ROGDI, RAD54L, SEC24C, CLSTN1, STK40, SLC12A7, INO80E, CDC25B, LETM1, SMYD2, NCAPD3, ZNF783, RLIM, ZBED5, AP2M1, STK11IP, ACAD8, RAPGEF3, PLK1, EVI2A, METTL13, CXXC1, DGKZ, MEGF6, LSS, CTBP1, RABL6, VAMP4, REXO4, LRCH4, MTA1, UBL5, EDC3, PCGF3, WWP2, DDX17, AP1G2, ZMIZ2, MYD88, TYK2, NOP10, CCNH, PGAP3, MORC3, SERP1, CDK10, ELAC2, L3MBTL1, UQCRB, EIF2AK1, CCDC97, PPP5C, NOP9, DOT1L, NUP188, ZGPAT, ZNF282, PKM, KLC2, GANAB, GTPBP6, TMED4, POMT1, UNKL, GMIP, NACC1, MPRIP, TMCO6, PPP6R1, RBP5, LRBA, CDCA7L, UBE2G2, TAOK2, MAT2A, PARP10, BATF3, SUPT4H1, NAGK, TCHP, TMEM214, TESK1, ERCC3, PNKP, ATP2A3, HPCAL1, E4F1, CAPN15, DOK3, TMEM59, NUP160, KHSRP, SZT2, LPCAT3, LAIR1, CBX2, CENPT, ASCC2, ZSCAN18, PSKH1, TTC31, UBXN11, TAF11, MIB2, PTDSS2, VPS16, BET1L, SCAND1, MIER1, MED25, CALHM2, ZNF768, LFNG, P2RX4, MYBBP1A, FBXW8, MFSD12, XRCC1, ZMIZ1, CD19, ATAD3A, THOP1, DIS3L, RNPEPL1, CALCOCO1, COPS8, OSBPL5, NUDCD3, EIF4EBP2, PEX6, AGBL5, COG4, FLCN, RASGRP2, CAD, APEH, TBC1D9B, ACOX1, HINT1, PIK3C2B, ZNF707, WDR90, IVD, ARGLU1, WDR6, C18orf21
Column: 12964_2024_1732_MOESM2_ESM.xlsx-AKT1-AKT1_GSEA_for_Ph-positive_samples

Paper: PMC11241878 (part 2 of 5)
